Source: Rummagene, which extracts columns of genes from supplementary tables. Genes are given as human symbols even where the study used another organism, and not in the table's order.

Genes (19): GCSH PDHA1 GLS LIAS FDX1 DLAT NLRP3 SLC31A1 PDHB CDKN2A DLD ATP7B DLST LIPT2 LIPT1 NFE2L2 ATP7A MTF1 DBT
Column: pone.0299898.s001.docx-0-Gene_Symbol

Genes (36): ZNF277 GYPB SF3A2 SELENBP1 EPB42 ELANE CENPW ARG1 TCN1 POLB CKS2 LCE1C HBD AHSP FAS SKA3 SLC4A1 LCN2 NEUROG3 DEFA4 IL18 SERPINI1 SOX17 THY1 SLC25A39 POLE2 HBA2 CA1 HBM HBQ1 LCE1D PI3 CCAR1 HBA1 GLUL BPI
Column: pone.0299898.s002.docx-0-Gene

Genes (6): LCN2 SERPINI1 LCE1C IL18 PI3 GLUL
Column: pone.0299898.s004.docx-0-Gene_Symbol

Paper: PMC11020840
